Paper: PMC12332006 (part 1 of 2)
Source: Rummagene, which extracts columns of genes from supplementary tables. Genes are given as human symbols even where the study used another organism, and not in the table's order.

Column: 44319_2025_511_MOESM2_ESM.xlsx-MIG_IR-MIG
Genes (370): ACTL6A, ACTMAP, ACTR10, ADAT2, AHCTF1, AIRIM, ALG3, ALG6, AP2A1, AP2A2, ARAF, ARL16, ARPC5, ARPC5L, ASCC2, ATG3, ATG9A, ATXN10, BABAM1, BAZ1B, BRAF, BRCC3, BRMS1, BRMS1L, BTAF1, C17orf75, C2CD3, C5orf34, CACNA2D1, CAPN1, CAPN2, CAPNS1, CATSPER2, CCDC43, CCNK, CCNT1, CCNT2, CDC45, CDC50A, CDIN1, CEP164, CEP170, CEP170B, CFAP44, CFAP69, CGRRF1, CHD1L, CHD3, CHD4, CIAO2B, CIBAR1, CIP2A, CLCN7, CNIH4, CNST, COA3, CPLANE2, CRNKL1, CRTC2, CRTC3, CUEDC1, CUL1, CUL4A, CUL4B, CYBA, DAP3, DCAF1, DCP2, DCTN3, DCTN6, DDB1, DDX18, DERL1, DERL2, DERL3, DIAPH1, DNA2, DOCK1, DOCK5, DONSON, DRG2, DYNC1LI1, DYNC1LI2, E2F1, E2F4, E2F5, E2F6, EDC4, EED, EFL1, EIF3I, EIF3K, EIF4G3, ELOF1, EML1, EML3, EML4, ERCC5, EXO1, EXOSC1, EXOSC2, EXOSC5, EXOSC9, FCHO2, FKBP3, FRA10AC1, GAK, GARNL3, GBE1, GCA, GFUS, GMFB, GOLGA7, GOSR1, GPAA1, GPN1, GPN2, GTF2H3, HARS1, HARS2, HECTD2, HIP1R, HMBS, HNRNPL, HNRNPLL, HNRNPM, HPS1, HSBP1, HSBP1L1, HTT, ICE1, IFT122, IFT74, IFT80, IFT88, IK, INO80D, INSIG1, INSIG2, INTS10, INTS7, INTS8, IP6K1, IP6K2, IPO11, IPO4, IPO5, IPO9, KANSL2, KATNIP, KCMF1, KIAA1328, KIFAP3, KRTCAP2, LMBR1, LMBR1L, LSM5, LSM8, MAEA, MAPK1, MAPK11, MAPK12, MAPK14, MAPK8, MAPK9, MARCHF6, MATN3, MAU2, MBTPS2, MCMBP, MED14, MIOS, MLST8, MLXIP, MORC3, MORC4, MSH3, MTBP, MTG1, MYCBP, MYEF2, MYH10, MYH9, MYO10, MYO1E, MYSM1, NAA15, NAA16, NAA20, NAA60, NAPG, NAT10, NCBP1, NCBP2, NLK, NOL11, NOL8, NOP2, NR2C2AP, NUP107, NUP155, NUP160, NUP205, NUP210, OCRL, ODR4, ORC3, PALLD, PARP1, PAXIP1, PCNX1, PCNX2, PCYT2, PDCD11, PDPK1, PEX16, PFDN5, PHB2, PIGB, PIGN, PLCB3, PLCB4, PLCD3, POLE2, POLR1E, POLR2K, POLR3C, POLR3H, PPME1, PPP2R2A, PPP2R2D, PPP5C, PRIM1, PSMA1, PSMC4, PSME3IP1, PTEN, RABGGTA, RABL2A, RABL2B, RAF1, RALGAPA1, RAPGEF1, RCL1, RECQL5, RELCH, RFC5, RFX5, RHBDD2, RHBDD3, RMC1, RMP64, RNF121, RNF123, RNF220, RNPC3, RPF1, RPL4, RPP30, SACM1L, SBNO1, SCN9A, SELENOM, SETD1A, SETD1B, SFI1, SLC12A4, SLC12A7, SLC30A5, SLC35B4, SLC35E3, SLC66A1, SLC8B1, SLC9A7, SLC9A8, SMAP2, SMC3, SMPD4, SMS, SMYD2, SNRPE, SPC24, SPCS2, SPCS3, SPG11, SPTSSA, SRI, SRP68, SRP72, SRPK1, SRPK2, SRSF10, SSR3, SSU72, STX10, STX6, STXBP5, SUDS3, TAF1C, TAF2, TAPT1, TCEA2, TCP1, TCTN1, TCTN3, TEDC2, TEPSIN, TGS1, THOC2, TM2D1, TM9SF1, TMEM107, TMEM150A, TMEM161B, TMEM181, TMEM231, TMEM258, TMEM33, TMEM80, TMEM87A, TNPO1, TRAIP, TRAPPC10, TRAPPC2, TRAPPC2L, TRIT1, TSPAN31, TTC23, TUSC3, UBL5, UBR3, UBXN4, UFD1, UPF1, USO1, USP10, USP14, USP21, VAC14, VASH1, VBP1, VEZT, VPS16, VPS25, VPS35, VPS35L, VPS41, VPS52, WDFY1, WDR1, WDR11, WDR27, WDR41, WLS, XPO4, XPO5, XPO7, XRCC5, ZC3H4, ZC3H8, ZCCHC8, ZDHHC1, ZDHHC16, ZDHHC17, ZDHHC18, ZDHHC5, ZDHHC8, ZDHHC9, ZFC3H1, ZNF207

Column: 44319_2025_511_MOESM2_ESM.xlsx-All_MIGs_DE-gene_name
Genes (568): ABHD18, ACTL6A, ACTMAP, ACTR10, ADAT2, AHCTF1, AIRIM, ALG12, ALG3, ALG6, ALG8, AOX1, AP1M1, AP1M2, AP2A1, AP2A2, AP4E1, AP4M1, APPBP2, ARAF, ARL16, ARL2, ARMC9, ARMH1, ARPC5, ARPC5L, ASCC2, ATG3, ATG9A, ATP6V1A, ATXN10, BABAM1, BAZ1B, BRAF, BRCC3, BRF1, BRMS1, BRMS1L, BTAF1, C14orf93, C17orf75, C2CD3, C5orf34, CACNA1A, CACNA1D, CACNA1G, CACNA1H, CACNA1I, CACNA2D1, CACNA2D2, CACNA2D4, CAMKMT, CAPN1, CAPN13, CAPN2, CAPN3, CAPNS1, CATSPER1, CATSPER2, CATSPERT, CCDC134, CCDC28A, CCDC43, CCNK, CCNT1, CCNT2, CDC45, CDC50A, CDIN1, CDK5, CEP126, CEP164, CEP170B, CEP41, CFAP44, CFAP46, CFAP69, CGRRF1, CHD1L, CHD3, CHD4, CHD5, CIAO2B, CIBAR1, CIP2A, CLCN6, CLCN7, CNEP1R1, CNIH4, CNST, COA3, COG6, COL4A3, CPLANE2, CRAMP1, CRNKL1, CRTC1, CRTC2, CRTC3, CRYZL1, CSNK1G1, CTNNBL1, CUEDC1, CUL1, CUL2, CUL4A, CUL4B, CYBA, DAP3, DCAF1, DCAF4, DCP2, DCTN3, DCTN6, DDB1, DDX18, DDX54, DERL1, DERL2, DIAPH1, DIAPH2, DIAPH3, DMC1, DNA2, DNAAF9, DOCK1, DOCK2, DOCK3, DOCK4, DOCK5, DONSON, DRAM1, DRAM2, DRAP1, DRC3, DRG2, DYNC1LI1, DYNC1LI2, E2F1, E2F2, E2F3, E2F4, E2F5, E2F6, EDC4, EED, EEIG2, EFL1, EIF3I, EIF3K, EIF4G3, ELOF1, ELP3, EML1, EML2, EML3, EML4, EPAS1, ERCC5, ERICH6, EXO1, EXOSC1, EXOSC2, EXOSC5, EXOSC9, FAM194C, FAM227A, FAM227B, FCHO1, FCHO2, FHIT, FIG4, FKBP3, FRA10AC1, GAK, GAR1, GARNL3, GARS1, GATD3, GBE1, GBP1, GBP2, GBP3, GCA, GFUS, GMFB, GNL3, GOLGA7, GOLGA7B, GOSR1, GPAA1, GPHRA, GPHRB, GPN1, GPN2, GTF2H3, HAL, HARS1, HARS2, HDHD5, HECTD2, HIP1, HIP1R, HMBS, HNRNPL, HNRNPLL, HNRNPM, HPS1, HSBP1, HSBP1L1, HTT, ICE1, IFT122, IFT74, IFT80, IFT88, IK, INO80D, INPP5B, INSIG1, INSIG2, INTS10, INTS4, INTS7, INTS8, IP6K1, IP6K2, IPO11, IPO4, IPO5, IPO9, KANSL2, KATNIP, KCMF1, KIAA1328, KIFAP3, KRTCAP2, LAGE3, LAMB4, LLGL1, LLGL2, LMBR1, LMBR1L, LRGUK, LRMDA, LSG1, LSM12, LSM5, LSM8, MAEA, MAGT1, MAPK1, MAPK10, MAPK11, MAPK12, MAPK13, MAPK14, MAPK3, MAPK8, MAPK9, MARCHF6, MATN2, MATN3, MAU2, MBTPS2, MCMBP, MCTS1, MED14, MED23, MIOS, MLST8, MLXIP, MLXIPL, MORC3, MORC4, MROH1, MSH3, MTBP, MTG1, MTHFR, MYCBP, MYEF2, MYH10, MYH11, MYH14, MYH9, MYO10, MYO1E, MYO1F, MYO7A, MYO7B, MYSM1, NAA15, NAA16, NAA20, NAA60, NAIP, NAPG, NAT10, NCBP1, NCBP2, NEDD1, NLK, NOL11, NOL8, NOP2, NR2C2AP, NUP107, NUP155, NUP160, NUP205, NUP210, NUP210L, OBSCN, OCRL, ODR4, ORC3, OXCT1, PALLD, PARP1, PAXIP1, PCNX1, PCNX2, PCNX3, PCTP, PCYT2, PDCD11, PDE6D, PDPK1, PEX16, PEX5L, PFDN5, PHB2, PHYH, PIGB, PIGN, PLCB2, PLCB3, PLCB4, PLCD1, PLCD3, PLCH1, POLA2, POLE2, POLR1E, POLR2E, POLR2K, POLR3C, POLR3H, PPIL4, PPME1, PPP2R2A, PPP2R2C, PPP2R2D, PPP5C, PRIM1, PROX1, PROX2, PSMA1, PSMC4, PSME3IP1, PTEN, PUS10, PYROXD1, RAB41, RAB6A, RAB6B, RABGGTA, RABL2A, RABL2B, RAF1, RALGAPA1, RALGAPA2, RANBP17, RAPGEF1, RAPGEF3, RAPGEF4, RAPGEFL1, RASGRP1, RASGRP3, RASGRP4, RCL1, RECQL5, RELCH, RFC5, RFX5, RHBDD2, RHBDD3, RINT1, RMC1, RMP64, RNF121, RNF123, RNF220, RNPC3, RPF1, RPL4, RPP30, RTTN, SACM1L, SBNO1, SBNO2, SCN5A, SCN8A, SCN9A, SELENOM, SETD1A, SETD1B, SFI1, SLC12A4, SLC12A5, SLC12A6, SLC12A7, SLC12A9, SLC25A14, SLC25A30, SLC30A5, SLC35B4, SLC35E3, SLC44A5, SLC66A1, SLC66A3, SLC8B1, SLC9A6, SLC9A7, SLC9A8, SLC9A9, SMAP1, SMAP2, SMC3, SMPD4, SMS, SMYD2, SMYD3, SNRPE, SPAG16, SPAG17, SPC24, SPCS2, SPCS3, SPEG, SPG11, SPTSSA, SRI, SRP68, SRP72, SRPK1, SRPK2, SRPK3, SRSF10, SRSF12, SSR2, SSR3, SSU72, STK11, STX10, STX6, STX8, STXBP5, STXBP5L, SUDS3, SYT16, TAF1C, TAF2, TAF7L, TAPT1, TBC1D32, TBCE, TBCK, TCEA1, TCEA2, TCEA3, TCP1, TCTN1, TCTN3, TEDC2, TEPSIN, TGS1, THOC2, TM2D1, TM9SF1, TMEM107, TMEM150A, TMEM150C, TMEM161A, TMEM161B, TMEM181, TMEM231, TMEM258, TMEM33, TMEM41B, TMEM44, TMEM80, TMEM87A, TMEM87B, TNPO1, TNPO2, TOP6BL, TRAIP, TRAPPC10, TRAPPC2, TRAPPC2L, TRAPPC8, TRAPPC9, TRIT1, TSPAN13, TSPAN31, TSPYL2, TTC23, TTC23L, TUSC3, TXNRD2, UBA3, UBE2H, UBL5, UBR3, UBXN4, UFD1, UPF1, USO1, USP10, USP14, USP2, USP21, VAC14, VASH1, VASH2, VBP1, VEZT, VPS11, VPS16, VPS25, VPS35, VPS35L, VPS41, VPS52, WDFY1, WDFY2, WDR1, WDR11, WDR27, WDR41, WDR91, WLS, XDH, XPO4, XPO5, XPO7, XRCC5, ZC3H4, ZC3H6, ZC3H8, ZC3HC1, ZCCHC8, ZDHHC1, ZDHHC11, ZDHHC11B, ZDHHC13, ZDHHC14, ZDHHC16, ZDHHC17, ZDHHC18, ZDHHC5, ZDHHC8, ZDHHC9, ZFC3H1, ZNF207, ZPR1

Column: 44319_2025_511_MOESM3_ESM.xlsx-IRFinder-Gene
Genes (1994): AAAS, AACS, AARS2, AASDHPPT, ABCA5, ABCB10, ABCC1, ABCC3, ABCC5, ABCD3, ABHD16A, ABHD18, ABHD3, ABLIM3, ABRAXAS2, ACACA, ACACB, ACAD10, ACAD8, ACADS, ACBD3, ACER3, ACLY, ACOX3, ACP2, ACSL3, ACSM3, ACTR10, ACTR3, ACVR2B, ACYP2, ADAM17, ADAM19, ADAM8, ADAM9, ADAMTS10, ADAMTS12, ADAMTS13, ADAMTS15, ADAR, ADCY3, ADGRG6, ADPRS, ADSS1, AFAP1, AFDN, AGK, AGL, AGMO, AGPS, AHCTF1, AHCYL2, AIRIM, AK1, AK4, AK5, AK7, AKAP1, AKAP13, AKR1C8, AKT3, AKTIP, ALCAM, ALDH18A1, ALDH1A1, ALDH3A1, ALDH5A1, ALG12, ALG3, ALG8, ALG9, ALS2, AMDHD2, AMFR, ANAPC1, ANAPC2, ANAPC5, ANKRD13B, ANKRD13C, ANKRD17, ANKRD28, ANKRD36, ANKRD52, ANO6, ANTXR1, ANXA1, ANXA13, ANXA6, ANXA7, ANXA9, AP1G1, AP1G2, AP1M1, AP2A2, AP3B1, AP4B1, AP4E1, AP4S1, APAF1, APBB1IP, APEH, APLP2, APMAP, APOOL, APPBP2, AQR, ARAP1, AREL1, ARFGAP1, ARFGEF1, ARFGEF2, ARFGEF3, ARHGAP18, ARHGAP44, ARHGAP5, ARHGEF12, ARHGEF18, ARHGEF26, ARHGEF28, ARID4B, ARL6IP4, ARL6IP6, ARMC8, ARMC9, ARMH3, ARNT2, ARPC1A, ARPC1B, ARSB, ARSG, ASAH1, ASAP3, ASCC3, ASIC2, ASIC3, ASNSD1, ASPH, ATAD1, ATAD2, ATG16L1, ATG3, ATG4B, ATIC, ATL3, ATOSB, ATP11C, ATP13A3, ATP1A1, ATP2A2, ATP2B1, ATP2C1, ATP5MC3, ATP6V0A2, ATP6V1A, ATP7B, ATP8B1, ATR, ATRN, ATXN10, AUTS2, AVEN, AVL9, AXIN2, AXL, AZIN2, B3GLCT, B4GALNT4, B4GALT2, B4GALT6, BAAT, BABAM2, BAG3, BAIAP2, BANK1, BAX, BAZ1A, BAZ2B, BBS2, BCL2L2-PABPN1, BCO1, BCR, BHLHE40, BICC1, BIN3, BIRC6, BLMH, BLTP1, BLTP2, BLTP3A, BMP2K, BOD1L1, BORA, BPNT2, BPTF, BRAF, BRCC3, BRD2, BRF1, BRIP1, BRMS1L, BRWD1, BRWD3, BTAF1, BTBD1, BTBD8, BTN3A1, BUB1B, C17orf75, C1orf198, C2CD2, C2CD5, C3, C5, C5orf34, C8orf76, CA12, CABIN1, CACHD1, CACNA1D, CACNA2D1, CACNB3, CACUL1, CAD, CALD1, CAMK1, CAMK2D, CAMKK2, CAMSAP2, CAND1, CAPN15, CAPRIN2, CAPS2, CAPZA2, CARMIL1, CARNMT1, CAST, CBL, CBLB, CC2D1A, CCDC112, CCDC134, CCDC146, CCDC28A, CCDC34, CCDC43, CCDC61, CCDC91, CCDC93, CCNB1, CCNC, CCND3, CCNK, CCNL1, CCNL2, CCNT1, CCNT2, CCT3, CCT4, CCT7, CD109, CD276, CD2AP, CD302, CD320, CD44, CD46, CDC14A, CDC16, CDC23, CDC25A, CDC27, CDC40, CDC42BPA, CDC45, CDC50A, CDC6, CDC73, CDH1, CDH17, CDH24, CDH6, CDIN1, CDK12, CDK16, CDK5RAP2, CDK8, CDKL3, CDKL5, CEACAM5, CEMIP2, CENPE, CENPF, CENPK, CENPT, CEP128, CEP135, CEP152, CEP164, CEP170B, CEP290, CEP44, CEP57L1, CEP95, CERS6, CFAP206, CFAP46, CFAP54, CGRRF1, CHCHD3, CHD1, CHD1L, CHD3, CHD4, CHD6, CHD7, CHDH, CHERP, CHKB, CHM, CHORDC1, CIP2A, CIZ1, CKAP5, CLCN7, CLIP4, CLK4, CLN3, CLNS1A, CLOCK, CLPTM1L, CLSPN, CLTC, CLYBL, CMC2, CMIP, CMTR1, CNEP1R1, CNKSR2, CNOT1, CNOT10, CNOT3, CNTN1, COA3, COG5, COL12A1, COL13A1, COL16A1, COL4A1, COL4A2, COL4A3, COL4A4, COL4A5, COL4A6, COL5A1, COL5A2, COL6A2, COL7A1, COP1, COPS3, COPS8, COQ6, COQ7, COQ8B, CORO1B, CPD, CPNE2, CPNE3, CPNE8, CPPED1, CPSF2, CPSF4, CPT1B, CRACD, CRACR2A, CRAMP1, CREBBP, CREM, CRIM1, CRNKL1, CROCC, CRTC1, CRTC3, CRYZL1, CSPP1, CTIF, CTNNA1, CTNNAL1, CTNNBL1, CUEDC1, CUL1, CUL4A, CUL7, CUTA, CYBA, CYBRD1, CYFIP1, CYFIP2, CYP2D7, CYP4F11, CYP4F3, CYP51A1, DAAM1, DAD1, DAP3, DAPK1, DAXX, DCAF1, DCAF6, DCAF7, DCAF8, DCBLD2, DCTN1, DCTN6, DDAH1, DDB1, DDB2, DDX17, DDX18, DDX21, DDX24, DDX3Y, DDX49, DDX5, DDX50, DDX51, DDX52, DDX54, DDX56, DDX60, DDX60L, DENND5B, DENND6A, DENND6B, DERL1, DERL2, DGCR8, DGKD, DGKE, DHX30, DHX32, DHX57, DIAPH1, DIAPH2, DIAPH3, DICER1, DIP2A, DIP2B, DIP2C, DIS3L2, DISC1, DKC1, DKK1, DLG1, DLST, DMAP1, DMXL2, DNA2, DNAAF9, DNAH1, DNAH5, DNAJC10, DNAJC12, DNAJC3, DNAJC7, DNMT3A, DOCK1, DOCK10, DOCK4, DOCK5, DOCK7, DOP1A, DPH1, DPY19L3, DPY30, DPYD, DPYSL3, DPYSL5, DRAM1, DRP2, DSG2, DST, DTL, DUSP22, DVL2, DVL3, DYNC1H1, DYNC1LI1, DYNLRB1, DZANK1, E2F1, E2F5, E2F6, E2F7, E4F1, EARS2, ECPAS, ECT2, EDC4, EDEM2, EEA1, EED, EEPD1, EFCAB14, EFCAB6, EFEMP1, EFNB2, EFTUD2, EIF2AK4, EIF2B2, EIF2B4, EIF2S1, EIF3A, EIF3D, EIF3L, EIF4G2, EIF4G3, ELAC2, ELF2, ELK3, ELMO3, ELOVL4, ELOVL5, ELP1, ELP2, EMC1, EML1, EML4, EML5, ENOX2, ENPP1, EOGT, EP300, EPAS1, EPB41L2, EPB41L5, EPCAM, EPHA5, EPHB6, EPHX2, EPS15, EPS8L2, ERBB2, ERBIN, ERCC3, ERH, ERI1, ERLIN1, ESD, ESF1, ESS2, ETNK1, ETV5, EVI5, EXO1, EXOC2, EXOC6B, EXOG, EXOSC1, EXOSC2, EXOSC5, EXOSC9, EXT1, EXT2, EXTL2, EZR, FA2H, FADS1, FAF2, FAH, FAM13A, FAM13B, FAM149B1, FAM169A, FAM177A1, FAM193A, FAM91A1, FANCI, FANCL, FANCM, FARP2, FARSB, FAT1, FBN1, FBN2, FBRS, FBXW11, FCHSD1, FCSK, FDFT1, FECH, FES, FEZ2, FGG, FGL1, FH, FHIP1B, FIG4, FKBP14, FKBP15, FKBP5, FLCN, FMNL1, FNDC3A, FNDC3B, FOXO3, FRMD4A, FRS2, FRYL, FSTL4, FUS, FUZ, FXR2, FXYD5, FYB1, G3BP1, GAB1, GABBR1, GADD45A, GADD45GIP1, GAK, GALNT1, GALNT14, GALNT18, GALNT7, GARNL3, GATB, GBA2, GCH1, GCLM, GCN1, GCOM1, GDAP2, GFPT1, GFUS, GGA3, GGCX, GGNBP2, GGT5, GIGYF2, GIN1, GINS4, GIT2, GK, GKAP1, GLB1L2, GLDC, GLRX3, GLUD1, GLYR1, GMIP, GNAI3, GNAL, GNE, GNL2, GNL3L, GNPTAB, GOLGA2, GOLGA4, GOLGA5, GPAA1, GPBP1, GPCPD1, GPHN, GPN1, GPN3, GPR107, GRAMD2B, GRHPR, GRIPAP1, GSDME, GSE1, GSTZ1, GTF2H3, GTF3C1, GTPBP1, GTSE1, HABP2, HACL1, HADHB, HARS1, HAUS6, HBP1, HDAC4, HDAC8, HDX, HEATR1, HEATR5A, HEATR6, HECTD1, HEG1, HELLS, HELZ, HERC2, HERC4, HGSNAT, HHIP, HIBADH, HIF1AN, HIPK2, HIRA, HK1, HMGCR, HMGN1, HMGN2, HMOX2, HNF1A, HNF1B, HNRNPA1, HNRNPLL, HNRNPU, HPCAL1, HPGD, HPRT1, HPS4, HSD17B8, HSDL1, HSPA12A, HSPD1, HSPG2, HTATSF1, HTT, HUWE1, HYOU1, IARS1, IBTK, ID1, IDE, IDH3A, IFI44, IFNAR1, IFNAR2, IFT74, IFT80, IFT81, IFT88, IGF1R, IGF2R, IKBKB, IL1RAP, IL22RA1, IL6ST, ILK, IMP4, INO80, INPP1, INPP5B, INPPL1, INSIG1, INSR, INTS1, INTS10, INTS12, INTS4, INTS7, INTS8, INVS, IPMK, IPO11, IPO13, IPO5, IPO7, IPO8, IPO9, IQCE, IQCH, IQGAP2, IREB2, IRF9, ITFG1, ITGA10, ITGA2, ITGA3, ITGB1, ITGB4, ITGB5, ITPKB, ITPR1, ITPR2, ITPRID2, ITSN1, JAG1, JAK1, JARID2, JHY, KANSL2, KAT2B, KATNAL2, KCNAB3, KCNK5, KCNMA1, KCNT2, KCTD10, KCTD15, KCTD3, KDM3A, KDSR, KHDC4, KHNYN, KHSRP, KIAA0319, KIAA0319L, KIAA1191, KIAA1549, KIAA1549L, KIF11, KIF13A, KIF14, KIF15, KIF1B, KIF1C, KIF20A, KIF24, KIF2C, KIF3A, KIF4A, KIFAP3, KIRREL3, KLC2, KLC4, KLF10, KLHDC4, KLHL2, KMT2A, KMT2B, KMT2C, KMT2D, KNL1, KNTC1, KPNA5, KPNB1, KRAS, KRR1, KRTCAP2, KYNU, L3HYPDH, LAMA3, LAMA5, LAMB1, LAMB4, LAMC1, LARGE1, LARGE2, LARP1B, LARP4, LARS1, LBR, LCN2, LDLR, LEPR, LGR4, LIN7C, LMAN2, LMBR1, LMLN, LPCAT1, LRP11, LRP4, LRP6, LRRC45, LRRFIP2, LRRIQ3, LRRK1, LRRK2, LSG1, LSM12, LSM8, LSR, LSS, LTBP1, LTBP2, LTBP4, LTBR, LYN, LYPLAL1, LYRM9, LYST, MACF1, MACROH2A1, MAF1, MAGI1, MAGI3, MAGT1, MAK16, MALL, MAMDC4, MAN2A1, MAN2A2, MAN2B1, MAN2B2, MAN2C1, MANBA, MAP2K4, MAP2K5, MAP2K6, MAP2K7, MAP3K12, MAP3K2, MAP3K3, MAP3K5, MAP3K6, MAP4K3, MAP4K4, MAP4K5, MAP7, MAP7D3, MAPK1, MAPK12, MAPK14, MAPK6, MAPK8, MAPK9, MAPRE1, MAPT, MARF1, MAST4, MATCAP1, MATN2, MATN3, MBD1, MBOAT2, MBTPS1, MBTPS2, MCCC2, MCM3, MCM3AP, MCM6, MCMBP, MCMDC2, MCTS1, MCU, MED12, MED12L, MED13, MED13L, MED14, MED21, MED24, MEF2B, MEF2D, MEGF9, MEIOB, MEPCE, MESD, MEST, MET, METAP1, METAP1D, METTL25B, MFAP1, MFN1, MFN2, MFSD1, MFSD11, MIA3, MIB1, MIB2, MICAL2, MICALL1, MID1, MID2, MIER3, MIF4GD, MINDY3, MINPP1, MIOS, MIPEP, MIPOL1, MITD1, MKKS, MLH3, MLLT3, MLLT6, MLST8, MLXIP, MLXIPL, MMD, MMGT1, MMS22L, MOB3A, MON2, MORC4, MPHOSPH6, MPP1, MPRIP, MPV17, MPV17L2, MPZL1, MROH2A, MRPL22, MRPL3, MRPL33, MRPS30, MRPS31, MRPS33, MRPS5, MSH2, MSH3, MSN, MSRB2, MTA1, MTERF4, MTHFD1L, MTMR2, MTMR8, MTNAP1, MTOR, MTPN, MTR, MTREX, MTRF1, MTSS2, MTUS1, MTX2, MYBL2, MYCBP2, MYEF2, MYH10, MYH9, MYO10, MYO18A, MYO19, MYO1E, MYO5A, MYO6, MYO9B, MYOF, MYOM3, MYPN, NAA10, NAA20, NAA60, NAB1, NADK, NADK2, NAGLU, NAGPA, NALCN, NAP1L4, NAPA, NAPG, NASP, NAT10, NATD1, NAV3, NBAS, NBEAL1, NBEAL2, NCAPD2, NCBP1, NCKAP1, NCMAP, NCOA2, NCOA7, NCOR1, NCOR2, NCSTN, NDC1, NDFIP2, NDUFB5, NDUFB6, NDUFS3, NDUFV1, NDUFV2, NECTIN2, NEDD1, NEDD4, NEK10, NEK7, NEK8, NEMP1, NEMP2, NET1, NETO2, NEU1, NEURL4, NF1, NFATC1, NFE2L3, NFKBIE, NFXL1, NFYC, NGDN, NGEF, NIBAN2, NIN, NIPAL4, NIPBL, NIPSNAP2, NISCH, NKD2, NKRF, NMD3, NNT, NOAZFP, NOC2L, NOL10, NOL8, NOP2, NOP9, NOTCH1, NOTCH2, NOTCH3, NPEPPS, NPHP1, NPHP4, NPM1, NPR3, NPRL3, NPTN, NR1H2, NRBF2, NRCAM, NRDC, NRGN, NRP1, NRP2, NSD2, NSUN2, NT5DC1, NTRK3, NUAK2, NUCLEOLIN, NUDC, NUDT13, NUMA1, NUP107, NUP133, NUP155, NUP160, NUP205, NUP210, NUP214, OARD1, OBSCN, OBSL1, OCRL, ODR4, OGFOD1, OLA1, ORAI2, ORC1, ORC2, ORC4, ORC5, OSMR, OTUD4, P2RX4, P3H4, P4HA3, PA2G4, PAAF1, PACSIN3, PADI2, PAK3, PALB2, PALD1, PALLD, PAM, PAN2, PANK1, PANK2, PAPOLA, PAPOLG, PAPPA, PARD3B, PARP6, PAX8, PAXBP1, PAXIP1, PBX4, PBXIP1, PC, PCCB, PCM1, PCMT1, PCNT, PCNX1, PCNX2, PCNX3, PCOLCE2, PDCD2L, PDCD6IP, PDE10A, PDE12, PDE1C, PDE4D, PDE7B, PDE8A, PDE9A, PDGFD, PDHX, PDIA6, PDK3, PDK4, PDLIM5, PDPK1, PDS5A, PDSS2, PELI2, PEMT, PEX1, PFDN5, PFKFB3, PFKP, PGM1, PHAF1, PHB2, PHEX, PHF7, PHF8, PHIP, PHKA1, PHKA2, PHLDB1, PHLDB2, PHYH, PI4KA, PIBF1, PIEZO1, PIGF, PIGN, PIGS, PIK3R3, PIKFYVE, PILRB, PIMREG, PIP5K1C, PITPNB, PKD2, PKP2, PKP3, PLA2G4A, PLCB3, PLCG2, PLEKHA1, PLEKHA5, PLEKHA7, PLEKHG3, PLEKHH2, PLK2, PLS3, PLSCR4, PLXNA1, PLXNA2, PLXNB1, PLXND1, PNO1, PNPLA8, POLA1, POLA2, POLE2, POLR1C, POLR2A, POLR2C, POLR2G, POLR2I, POLR2K, POLR3A, POLR3E, POM121C, POMK, POMP, POMT1, PON3, POP1, PPAN-P2RY11, PPAT, PPCDC, PPFIA3, PPFIBP1, PPID, PPIL4, PPIP5K2, PPM1M, PPP1R10, PPP1R12C, PPP1R3B, PPP2CA, PPP2CB, PPP2R2A, PPP2R2D, PPP2R3A, PPP2R3B, PPP2R5A, PPP2R5E, PPP3CC, PPP5C, PPP6R1, PPP6R3, PRDX3, PREP, PRICKLE3, PRIM1, PRIM2, PRKACA, PRKACB, PRKAR1A, PRKCA, PRKCD, PRKCE, PRKCI, PRKCSH, PRKD1, PRKD3, PRMT3, PRPF19, PRPF4, PRPF40A, PRPF40B, PRPSAP2, PRR13, PRR19, PRRC2C, PSD4, PSIP1, PSMA1, PSMA3, PSMA5, PSMA7, PSMB10, PSMC1, PSMC3, PSMD6, PSMG2, PSPC1, PTDSS1, PTEN, PTGR1, PTK2, PTK2B, PTPN13, PTPN14, PTPN2, PTPN23, PTPRE, PTPRF, PTS, PUM1, PUM2, PUM3, PUS7, PVR, PYROXD1, QPCT, QRICH2, QSER1, QTGAL, QTRT1, R3HDM2, RAB14, RAB22A, RAB36, RAB6A, RABGAP1, RABGGTA, RAD18, RAD51C, RAET1E, RAF1, RALGDS, RANBP17, RANBP3, RANBP9, RAPGEF1, RARS2, RASA1, RASA2, RASEF, RASGRP1, RASSF1, RASSF6, RASSF7, RBBP5, RBBP6, RBBP8, RBFA, RBFOX2, RBKS, RBM25, RBM48, RBM5, RBM6, RBMS1, RBMX, RCBTB2, RCL1, RCOR1, RDH10, RDX, REEP5, REL, RELCH, RETREG3, REV3L, RFC4, RFC5, RFT1, RFX2, RGS20, RHBDF2, RHOBTB2, RHOT2, RHPN1, RIC1, RIF1, RNF10, RNF121, RNF145, RNF20, RNF40, RNPC3, ROCK1, ROCK2, RPAP1, RPAP3, RPH3AL, RPL36A-HNRNPH2, RPN2, RPS14, RPS24, RPS6KB1, RRAGB, RRM2B, RTCB, RTN4, RTTN, RUNDC1, RUSC2, RXYLT1, RYK, SACM1L, SAMD4A, SART3, SASH1, SAXO4, SBF1, SBF2, SBNO1, SCAF8, SCAPER, SCARA5, SCARB2, SCLY, SCML2, SCN9A, SCNM1, SCO1, SCRIB, SCYL1, SCYL2, SDK1, SEC14L1, SEC23IP, SEC24A, SEC24D, SEC31A, SEL1L3, SELENOI, SELENOM, SEMA3A, SEMA3C, SEMA3E, SEMA4B, SEMA4D, SEMA4G, SENP3, SERAC1, SERINC1, SERINC2, SERPINE1, SESN1, SESTD1, SETDB1, SETDB2, SETX, SF3A1, SF3B3, SFMBT2, SFXN1, SFXN2, SGCE, SGMS1, SGPL1, SH3GLB1, SH3GLB2, SH3TC1, SHOC2, SHPRH, SHTN1, SIPA1L2, SKIC3, SKP2, SLC11A2, SLC12A2, SLC12A4, SLC12A6, SLC16A6, SLC17A1, SLC18B1, SLC19A1, SLC19A3, SLC22A17, SLC25A12, SLC25A13, SLC25A14, SLC25A17, SLC25A24, SLC25A39, SLC26A11, SLC27A2, SLC2A13, SLC2A8, SLC30A5, SLC30A6, SLC35A3, SLC35B4, SLC35E3, SLC35F3, SLC35F5, SLC36A4, SLC37A1, SLC38A1, SLC39A8, SLC40A1, SLC41A2, SLC44A1, SLC44A2, SLC47A1, SLC4A3, SLC4A4, SLC4A7, SLC66A1, SLC66A3, SLC6A6, SLC8B1, SLC9A5, SLC9A6, SLC9A8, SLIT3, SLX4, SMAD6, SMARCA2, SMARCC2, SMARCE1, SMC2, SMC6, SMCHD1, SMG1, SMG5, SMG6, SMG9, SMTN, SMU1, SMURF1, SMYD2, SMYD3, SNAP29, SNAPC4, SND1, SNRK, SNRNP200, SNRNP48, SNRPE, SNRPG, SNX14, SNX16, SNX2, SNX25, SNX29, SNX4, SNX5, SNX7, SORBS3, SPAG16, SPAG9, SPATA17, SPC24, SPCS2, SPCS3, SPECC1, SPG7, SPICE1, SPIDR, SPIRE2, SPPL3, SPRED1, SPTAN1, SPTBN1, SPTLC1, SQLE, SRBD1, SRD5A1, SREBF2, SRGAP1, SRGAP3, SRPK1, SRSF5, SSH1, SSR3, ST3GAL1, ST6GAL2, ST7, ST7L, ST8SIA4, STAC3, STAG1, STARD3NL, STARD7, STARD9, STAT3, STK10, STK17A, STK3, STK32B, STK36, STK38L, STRA6, STRAP, STRIP2, STT3B, STX10, STX17, STX1A, STX6, STXBP3, STXBP5, STYX, SUCLA2, SULF2, SUSD2, SUZ12, SVEP1, SVIL, SYF2, SYNE1, SYNE2, SYNGR1, SZT2, TAF1, TAF10, TAF1A, TAF1B, TAF2, TAF6L, TAMM41, TANC1, TAPT1, TARS1, TARS2, TASP1, TBC1D1, TBC1D12, TBC1D14, TBC1D15, TBC1D20, TBC1D23, TBC1D32, TBC1D4, TBC1D8, TBCD, TBCE, TBL3, TBX20, TC2N, TCAIM, TCEA1, TCEAL3, TCERG1, TCF20, TCIRG1, TCN2, TCOF1, TCP1, TEDC2, TELO2, TET1, TFEB, TGFBI, TGFBR3, TGS1, THADA, THAP4, THBS1, THBS3, THEM4, THOC2, THOC6, THSD4, THSD7A, TICRR, TIFA, TIMM22, TIMP1, TINF2, TJP2, TKFC, TLK1, TLN1, TLN2, TM2D1, TM4SF1, TM7SF3, TM9SF2, TM9SF3, TM9SF4, TMBIM4, TMCO6, TMED5, TMEM127, TMEM131, TMEM14A, TMEM165, TMEM181, TMEM183A, TMEM214, TMEM218, TMEM230, TMEM231, TMEM245, TMEM33, TMEM38B, TMEM41B, TMEM63B, TMEM86B, TMEM87A, TMEM87B, TMEM94, TMPO, TMTC3, TNFAIP3, TNFRSF10A, TNIK, TNKS2, TNPO1, TNPO2, TNPO3, TNRC6A, TNRC6B, TNS3, TNS4, TOM1L2, TOP2A, TOP2B, TOP3B, TOP6BL, TOPBP1, TOX2, TP63, TPCN1, TPCN2, TPM3, TPP2, TRA2A, TRA2B, TRABD2A, TRAF3, TRAIP, TRAM1, TRAPPC11, TRAPPC12, TRAPPC2, TRAPPC8, TRIB1, TRIM2, TRIM24, TRIM31, TRIM45, TRIM66, TRIO, TRIP11, TRIP12, TRIT1, TRPA1, TRPM4, TRPM7, TSC1, TSC2, TSNARE1, TSPAN14, TSPAN4, TSTD2, TTC17, TTC23, TTC28, TTC3, TTC39B, TTC6, TTC7B, TTF2, TTK, TTLL1, TUBG2, TUBGCP3, TULP4, TUSC3, TXN, TXNDC11, TXNDC15, TXNDC16, TXNDC17, TXNRD1, TYK2, TYMS, TYW1B, U2AF2, UAP1, UBA3, UBA6, UBAC2, UBAP2L, UBE2E3, UBE2M, UBE2O, UBE2Q2, UBE4B, UBL5, UBLCP1, UBN1, UBR1, UBR2, UBR3, UBR4, UBR5, UBXN4, UBXN6, UBXN7, UFD1, UGGT1, UGGT2, UHRF2, ULK2, UMPS, UNC13B, UNC13D, UNC5D, UPF2, UQCRC2, UQCRQ, URB1, URI1, USO1, USP10, USP12, USP14, USP15, USP24, USP25, USP28, USP3, USP32, USP34, USP37, USP38, USP45, USP46, USP9X, UTP18, UTP20, UTP4, UTP6, UTRN, VAC14, VAMP7, VASH1, VASH2, VBP1, VCAN, VEZT, VMP1, VPS11, VPS13A, VPS13B, VPS13D, VPS16, VPS25, VPS26A, VPS33A, VPS35L, VPS37A, VPS39, VPS41, VPS52, VPS54, VPS8, VPS9D1, VRK2, VRK3, VWA8, VWDE, WAPL, WASF1, WASHC4, WASHC5, WASL, WDFY1, WDFY2, WDHD1, WDR1, WDR11, WDR26, WDR33, WDR35, WDR36, WDR41, WDR43, WDR5, WDR7, WDR70, WDR75, WDR81, WDR90, WDTC1, WHRN, WIPF2, WIZ, WLS, WNK1, WNK4, WRN, WSB1, WT1, WTIP, WWP1, WWTR1, XAB2, XPNPEP1, XPNPEP3, XPO1, XPO4, XPO5, XPO6, XPO7, XPR1, XRCC5, XRN2, YARS2, YEATS2, YEATS4, YTHDF3, YWHAG, ZBTB35, ZC3H11A, ZC3H15, ZC3H8, ZCCHC14, ZCCHC4, ZCCHC7, ZCCHC8, ZDHHC1, ZDHHC13, ZDHHC17, ZDHHC2, ZDHHC20, ZDHHC5, ZDHHC6, ZDHHC9, ZFAND6, ZFC3H1, ZFP91, ZFR, ZFYVE16, ZFYVE26, ZKSCAN1, ZMPSTE24, ZMYM4, ZMYND8, ZNF106, ZNF197, ZNF211, ZNF229, ZNF230, ZNF234, ZNF250, ZNF280D, ZNF318, ZNF322, ZNF34, ZNF341, ZNF350, ZNF365, ZNF37A, ZNF384, ZNF385A, ZNF460, ZNF638, ZNF780A, ZNFX1, ZPR1, ZRANB2, ZSWIM4, ZSWIM5, ZSWIM8, ZYX, ZZEF1
